Gene lists read by software from the paper's tables and supplementary files (Rummagene). Names were converted to human gene symbols, whatever the organism studied; row order is not kept.

Genes (46): FUS, EIF2B2, EIF2B4, SOD1, ARSA, MATR3, APP, EIF2B1, MAPT, UBQLN2, FIG4, TBK1, TREM2, CHRNA4, GBA1, SNCB, GALC, TAF15, EIF2B3, ALS2, DCTN1, HNRNPA2B1, NOTCH3, DARS2, PSEN1, SQSTM1, DAO, SIGMAR1, ANG, TYROBP, GRN, SETX, PRNP, VCP, AARS2, HNRNPA1, SPG11, CHMP2B, PSEN2, CSF1R, ABCD1, GLA, VAPB, OPTN, TARDBP, EIF2B5
Column: 12035_2023_3339_MOESM1_ESM.doc-1-Gene_symbol
Caption: in months). We enrolled 29 participants with ALS and five healthy volunteers between September 20**1**  Supplementary file1 (DOC 1990 KB)

Genes (212): ALDH1A2, CH25H, IGF1, DARS2, CYB5R2, ANKRD1, SLAMF9, TMT1B, PHGDH, ERRFI1, CAPS2, C1S, RAB3IL1, AVPI1, SPINDOC, MECR, PLAU, ME3, NECTIN4, NBL1, MRC1, DOCK1, ZNF436, SLC41A2, SSPN, TIPE3, RILPL1, BOLA1, SPRY2, USP54, YPEL4, IFITM10, FLT1, OLFML2B, CYP27B1, CLCF1, ASB13, HES4, NES, FRMD4A, DNAJB4, DOCK7, CHIT1, CHAC1, ERI3, C1QB, KCNMA1, SLAMF8, LDLRAD2, FERMT2, SRGAP1, HYLS1, F3, CAVIN3, FMO4, CCDC24, HSPG2, C11orf16, RASSF8, RIMS3, GPN2, TAF13, PKD2L1, PRPF40B, ALG14, ACOT11, DEPP1, GSTM4, PDPN, DIXDC1, C1R, ITGA7, MMP7, COL4A2, SCG5, DDAH1, EPHA2, CNOT12, IGSF21, GALNT18, GNG12, CD276, C1QC, SLC2A5, PXMP2, TBC1D30, SPRN, ACOT4, GALE, KLC2, GATM, PHLDA3, NRIP3, GPR176, SAMD4A, PLEK2, EFCAB11, TCTN2, MAPDA, AAAS, ARHGEF17, CFAP68, PIGR, COL9A2, FICD, CENPS-CORT, ZC3H12C, MMP10, PRRX1, NAV2, TMEM117, SDSL, FAM180B, ARHGAP22, TYRO3, TSKU, SNX7, RASAL2, RAB42, SMAD6, FNDC10, GPR161, GCHFR, GPR84, PGBD4, FABP3, POMGNT1, PTGFRN, PHLDB1, HTRA1, CTH, NDFIP2, TMEM121, TMEM86A, PLPP3, AKR1C3, ALDH1L2, BCL2L2, CCND1, STARD13, BHLHE41, MACROH2A2, PPP1R1A, CACNB3, TMEM51, C11orf96, UNC79, FGGY, LARP6, CHI3L1, PC, CCN1, SHISA4, FOLR2, RPS6KL1, MMP14, MANEAL, SPSB1, LAMB3, CYP19A1, PARVA, PAQR5, ZNF202, MORN4, TMEM222, RPP25, AKR1C2, NRP1, TRPV4, RND1, PCBD1, CKB, DENND2B, ELL3, SDC3, CDH23, PTGR2, MYBPH, MNMIP1, DIP2C, CLEC9A, AKR1C1, TJP1, ATN1, SFT2D2, LTBP2, FIRRM, CRADD, CITED4, MT1HL1, UCK2, BATF3, SFXN2, CDK18, KCNK13, ADCY6, TCP11L1, WDHD1, TNFRSF9, LAMC1, LOXL1, IFT43, TMEM53, ZBTB8A, SCUBE2, ALKBH2, AHNAK2, EEF1AKMT3, BMAL2, CDC42BPA, GSTM3, SLCO2B1
Column: 12035_2023_3339_MOESM1_ESM.doc-3-Gene_symbol
Caption: in months). We enrolled 29 participants with ALS and five healthy volunteers between September 20**1**  Supplementary file1 (DOC 1990 KB)

Genes (217): CCL13, TUBB3, EARS2, TMEM163, CABLES1, PRR5, ACSF2, ACSM3, PHETA2, ZNF584, GPRC5C, BCAR1, PIK3R6, HSD17B14, MT1H, NOTCH3, DECR2, PROCR, RHBDD3, SEPTIN4, ERAL1, SDC1, TRIM47, PLEKHA4, TGM2, CHPF, CERS4, APOC1, L3MBTL4, KDM8, PEX11A, ISOC2, ZNF17, SH3RF3, ZSWIM3, MT1G, MMP2, SIGLEC15, MEX3D, GEMIN6, PAM16, BEAN1, SEZ6L2, MFSD12, CAVIN1, LRRC45, TUBG2, DUSP14, DACT3, EPB41L1, CNRIP1, APOE, ARMC9, CBR3, PICK1, HSD3B7, ACE, CCL7, POLD1, COLEC12, STARD5, KIF1A, TMEM37, CERS1, ITPKC, CCT6B, PIGU, CBY1, PCYT2, TELO2, CABYR, LPIN3, EMILIN1, IQCK, ZNF574, MAPRE3, RAB6C, PLEKHH3, METRN, C19orf73, NEFH, ATPAF2, TMEM177, DOCK6, RTN2, SEMA4F, PTPRM, TRAPPC2B, C3, MCAT, TFCP2L1, SLC35E4, SEPTIN10, CCL8, BBS5, LRP3, C2orf92, PRADC1, TTC28, POLR1A, KCNS3, SOWAHC, SEMA6B, CYP2S1, NEURL3, LIAT1, ALOX15B, EPOP, SEC14L2, NCKAP1, EFR3B, LRRC28, NANP, TUBG1, OSGIN1, NDRG4, CCDC61, CORO7-PAM16, ALKAL2, COX11, GDF15, PIGQ, COL6A1, CDT1, EPAS1, SDCBP2, ANGPTL4, NQO1, FDX2, MRTFB, LAMA5, SNX33, YBEY, ZNF579, RND3, DTNB, SYT17, TTC23, RBFOX2, BACE2, NECAB3, TBC1D16, PMP22, PYCR1, SELENOM, LRRC3, FAAP24, SLCO4A1, C16orf95, CSPG4, MORN2, GINS3, GCSH, NMB, MYO1B, SCAF1, DIRAS1, FOXRED2, CBS, EMILIN3, ASPHD1, RBKS, ITGA3, EPS8L1, SLC47A1, APOC2, PPP5C, HAGHL, GPRC5B, FAHD2A, P3H4, SPR, GPAT2, IL1A, HAAO, TRIM16, HAMP, IGFBP4, TPX2, TRIP10, GSTT2, CECR2, ZACN, SLC35F5, ZNF2, KIF3C, FKBP10, DYNC2LI1, TIMP3, CTU1, IFT140, LIF, ZSCAN5A, NUPR1, C2orf42, ZNF205, DGCR6, FBXW9, MT1M, MREG, ZMYND15, QTRT1, IFT172, PRX, EMP2, CYGB, RRAD, MTHFSD, CCL22, EHD2, CDR2L, SULT1C2, NLE1, MRC2, TNFRSF6B, TNFRSF12A, ZNF133
Column: 12035_2023_3339_MOESM1_ESM.doc-3-Gene_symbol_1
Caption: in months). We enrolled 29 participants with ALS and five healthy volunteers between September 20**1**  Supplementary file1 (DOC 1990 KB)

Genes (199): NCS1, PIR, RAI14, TNFRSF11B, SLC33A2, NUDT12, GGH, CTHRC1, ACY1, IL17RB, MTUS1, ZFY, FKBP9, CLIC2, DDX3Y, CLDN1, TMEM45A, FBXO10, ITGA2, IDUA, CHCHD6, SDC2, YAE1, PPT2, LAMB2, CPE, B3GALNT1, EEFSEC, RPS4Y1, WFS1, RAB23, VLDLR, ZNF711, TRIM2, ZNF462, MYO10, HTRA4, PDCD1LG2, NOX1, MICALL2, TMEM255A, GTF2IRD1, ANK2, ME1, DNAJC18, PNPLA7, KHDRBS3, NHLRC1, FILIP1L, GPR85, GPRASP2, PLS3, APBA1, HDHD3, GPC4, BAALC, KDM5D, GADD45G, UNC13B, PDK4, PEX6, CLDN12, USP9Y, PSPH, KANK1, CCN2, DSP, PPIC, FANCC, CFAP184, SELENOP, ALDH7A1, GPX3, ARMCX1, SHB, ESR1, ATP6V0D2, LYNX1, FGD5, LGI2, UCHL1, SPRY1, GPNMB, MUC20, ARFGEF3, GPSM1, SLC60A2, IL6, KCP, BGN, IGFBP3, PODXL, PTGES, ETV5, LAMP3, TRIM36, LRP11, PXDC1, MARCHF3, SORBS3, FAIM, POPDC3, CDKN2A, SCIN, RGS12, MACC1, STC2, LRP2BP, DNAJB5, DLC1, LPL, TM4SF19, ZCCHC4, GALNT12, NFKBIL1, TMEFF1, H3C4, HRH1, SPP1, COL1A2, TDRD6, SLC7A11, DPYSL3, GSDME, OPLAH, EIF1AY, APOO, SH3PXD2B, MLXIPL, SLC16A10, ANKS6, P4HA2, ANOS1, PDLIM4, HOMER1, HPGDS, UTY, ARHGEF10, TIMM8A, PHACTR1, ADAMDEC1, GINM1, DOCK3, HYAL2, SOWAHD, CLDN23, CFB, PRKAR2A, CCDC80, NOXA1, SRGAP3, PTGR1, RBP1, MAP6D1, HGH1, EGFL7, TUSC1, MSC, MAPK11, PPP1R16A, DCSTAMP, ASPNAT, MST1, SMPD2, AMZ1, ARMCX2, XIRP1, PTRH1, CDS1, STXBP1, FGF2, PCDHGC3, APBB2, DAB2IP, SACK1H, MAMLD1, SLC1A3, RTL8B, CEP15, PCDH1, TM4SF1, TNFSF15, CDCP1, LRRTM2, CLIP2, CERCAM, THBS2, CUL7, PDLIM7, EYA4, APOD, TREM2, WWTR1, NKAPL, RMND1, HDAC10, ZNF322, PUS7, PPARG
Column: 12035_2023_3339_MOESM1_ESM.doc-3-Gene_symbol_2
Caption: in months). We enrolled 29 participants with ALS and five healthy volunteers between September 20**1**  Supplementary file1 (DOC 1990 KB)

Genes (784): MNMIP1, CRIM1, LEMD3, TRPM7, G2E3, RAD52, TTC14, DNAJC21, TBC1D13, ACTR3B, TMEM9, SBDS, MYBL2, TMEM216, FAM81A, CCDC18, ATP2B2, RPUSD3, APOBEC3G, TNS2, TOM1L1, CFAP119, RHOBTB2, NPR1, HLA-DPA1, ADAT3, SRGAP1, ZFAT, VILL, LAT, S100A7A, SYDE1, ANKRD28, CST6, KIF5B, SLC44A2, C5, BIRC7, SIRPB2, FNIP2, GNG12, SLC25A23, MORC3, LNX2, TMT1B, MTRFR, HRK, DYM, WWTR1, JCHAIN, SLC22A15, SPRR2G, MAL2, ZNF286A, PLCL2, SPON2, HMGXB4, FN3KRP, MPP7, PLS3, AP4E1, ATAD2, EML4, DHRS3, LY6E, CRTAC1, TRMT10C, ZNF281, MAP7, RNF19B, CASP9, LDAH, ERI3, CCDC32, NFAT5, UCHL1, MCPH1, BCAT1, PJVK, AGPAT4, CEP57, DNAI3, PIDD1, FES, PRCD, ZNF384, PYCR2, TUBB4B, WDR5B, PARN, IDH3G, UQCRQ, ACP5, XPNPEP3, MIA2, CUL4A, MEGF6, USP2, TIPE1, NKRF, SESN1, PCGF2, PANK4, HILPDA, PDIK1L, LY9, ZBTB24, MTMR7, RXYLT1, MRE11, PCARE, LGR4, RP2, PAXX, ZSWIM9, GRAMD1B, SLC23A2, ZNF417, MPHOSPH9, AEBP2, PCNX2, ARHGAP12, BIVM, RHBDF1, PRRG4, FAAP100, LRP12, SIPA1L1, SCX, CCDC28B, RPL36AL, RPP25, USP25, ADM2, TMEM201, MOB1B, CCDC174, ST3GAL5, MMP10, S100A14, PCNX1, MYO10, GNPAT, TASL, DNAJB5, WAS, ACAP3, SLC48A1, DDHD1, COL9A2, RFC5, DDX47, TECR, SMIM1, TMEM80, AFAP1L1, BTBD1, ATAD2B, FAM151B, TSPAN17, IMPA1, GSG1, KCNJ1, MARCHF7, ASGR1, SLCO3A1, WASHC4, SUFU, PSKH1, SNAI3, ZFY, DECR1, MON2, MPZ, C1GALT1C1, GTF2E1, TUFT1, XPOT, ZFYVE16, DUSP8, PARP16, TRMT11, LCMT1, RSL24D1, FAM3C, APRT, MEI1, CERS2, RHOBTB1, SHLD2, MAP3K7, MYO1B, TNFRSF4, CECR2, CHD1L, INTS6L, ALG13, ACTN4, RAB18, CYP2R1, LPXN, TKFC, RIN1, TMEM114, GTPBP10, USP32, DYRK1B, BICD1, HRH1, TRIM37, RFC3, POP1, ZNF510, CCZ1, FZR1, PMS1, SPRY1, PTPN18, DGKD, ZC3H12C, COPS7A, KLK10, SLC35A3, PMF1, MAMSTR, FAM234B, COL5A3, GPD2, VPS35L, TLNRD1, C11orf16, FBXO41, GPN3, PIGK, NUDT21, BACH1, UBE2B, UACA, NUDT17, COASY, RPRD2, EIF2AK3, EPOR, C5orf58, ASIP, DPH5, LGALS1, DPCD, ZDHHC6, ZNF675, FGFR1OP2, RCC2, PNN, RPIA, USP9Y, ARHGEF17, RUBCNL, ZFAND4, TCEA1, SRPK1, GPD1L, ARHGAP5, CLDN7, PLXNA3, RNASE6, WDR26, KLK7, PITPNC1, DENND2D, TLCD5, KLHDC10, NUDT7, UBA1, TCHH, TNFAIP2, CRYBG3, NMT2, PIPOX, TIMM29, ZNF451, MEF2C, MYO9A, CCDC34, TRAPPC5, CLDN3, IFT38, RRN3, SRSF1, TMCC2, GPR75-ASB3, CNFN, ID2, DRC9, PACSIN3, MTUS1, ZC3H11A, TMX3, DESI2, HACD1, KLHL5, CMTM8, NF1, ZNF512, AMPD3, CDK5RAP2, COPS9, PDCD6IP, TBL3, PPCDC, PCF11, PDGFRA, TTC17, PBX3, SENP6, SPSB1, AP2S1, DENND1B, BCL6, CLEC5A, TCEAL4, DCUN1D1, SLC11A1, NLRP2, SEC31B, THAP12, CDC73, CPE, ST6GALNAC4, COXFA4L3, LGALS3, LY6K, ECM1, ARHGAP11A, GRPEL2, MAP1A, NR1D2, TRMT1L, TRIM26, TPD52L1, ZNF365, TNNT1, CD109, C5orf15, CCDC88B, ANGPTL4, FCHO1, GCNT1, RFC2, MRPL12, POLH, SLIT1, CD58, FABP5, PDE6D, SPNS1, SMC4, AIG1, ZNF845, DEFB1, PFAS, GSTP1, NICOL1, MMUT, TRPM4, EVA1B, TRAPPC13, ITGA7, PM20D2, PRIMPOL, MIER1, HTRA4, PYGO1, ZNF140, APIP, TAF5, COL1A2, WDR3, SETD7, CITED4, SIGLEC16, MEMO1, TNFAIP6, RALGAPB, POLR1C, JRKL, CCR5, TRPA1, SVBP, PUS7L, UTP25, CCNA1, PABPC4, ACTRT3, IFT122, AHCY, DPP3, KAT7, INO80E, USP34, H2BC12, ST14, S100A2, S100A16, F3, TXNRD2, IRAG1, SLC35E2B, KIDINS220, THOC3, RAB3GAP2, MATCAP1, RAPGEF2, KIF17, CCL27, MZT2A, LANCL2, SEPTIN8, SKIL, ZNF620, ITGA3, OSBPL6, CGGBP1, GNPNAT1, CD84, SFT2D3, SUCO, GALT, NSMF, DKK2, IL6ST, MAP4K3, PCIF1, CDC26, USP30, GTF3C6, L3MBTL3, DGKA, APOC1, CALB2, PCNX3, MAD2L2, CABIN1, KAT6B, CDK14, SMAD6, TUBB3, UBA6, TARS1, CAMSAP2, INTS7, THAP5, LPGAT1, MRPL39, RAB40B, PARVA, SOD2, DLEU7, CCDC24, FLG, ZNF202, CAMKK2, BRF1, LASP1NB, OBSCN, C2orf68, PLD2, DENND2B, RBM38, DNALI1, ATG2B, CLGN, SLC39A10, AZIN2, ISCU, PDZD11, MYPOP, GNL2, UNC79, GINS1, RTN2, ARHGDIB, VCL, KTI12, DENND10, ARFGEF3, HACE1, STEEP1, TULP3, GPR65, ZNF584, WBP4, DNAJC4, TSLIG1, SLC4A1AP, CIDEB, MSRB2, ACBD4, ZNF626, TYRO3, NKIRAS1, CCP110, PNPLA4, MSANTD4, INPP4A, LSM11, JKAMP, RASSF3, SLC30A9, FPGT, P2RY1, PRPSAP1, PLIN2, TYMS, SIGMAR1, TIMELESS, GBP5, NLK, ECE2, SCML1, SCUBE2, FANCD2, DOCK4, UBFD1, DUSP18, C11orf71, JAK2, MSANTD3-TMEFF1, DOCK7, MRPL4, CHD6, RUFY2, PRG4, CEBPA, TESK2, SNX4, SPARC, AQR, PGM2L1, ME3, POLR2J3, THBS3, RABEP2, RAB28, TNIK, BSCL2, OLIG1, CD274, INCENP, RFX3, GPRASP2, ABTB1, MTPAP, NPTX2, RPL26L1, ARRDC1, TJP2, IDH2, ACADS, ATF6, MT1G, FMC1-LUC7L2, VEGFA, BPGM, CHCHD3, EGFL7, RRP15, XIAP, RBM23, GPD1, GSAP, RRAGB, SETDB2, TNFRSF6B, GDF1, HSPA6, CARHSP1, FSTL3, USP53, CST3, DCBLD1, BTAF1, GPX8, PCK2, ALOX15B, SFXN1, ABITRAM, CATSPER1, MIB1, NDRG2, CFD, MACF1, ETS1, FAR1, ZFTRAF1, SLC47A1, DLG5, NFYB, MFAP4, FAM89A, PIP4P2, BEAN1, SGTB, IFT54, ZNF653, MACROH2A2, CBFA2T3, WARS2, ISCA2, LENG8, ISG15, ZNF672, DHX32, ZMYM2, NCLN, CIMIP2A, FBXO30, CD180, HPGD, CENPS-CORT, SLC30A1, GMCL1, TRIM14, POLR2L, RTKN, GPR137B, SRRD, TRAPPC1, COL6A1, CYGB, QRSL1, VANGL1, RARRES1, RALA, FUBP3, MADD, MLH3, MT1E, PFKFB3, ZNF618, ANXA11, MME, MSRB1, KANK3, SLC6A9, ZNF816, SERPING1, SYCE1L, BMAL2, USP12, MTNAP1, GGPS1, TCEAL9, TMEM151A, MFSD12, ALMS1, TMEM147, CD300C, TIMM50, ATL2, SAXO6, FGD6, AKR7A2, REV3L, GPR85, RNF215, CLDN12, RAB17, HSPB1, NEURL3, NDUFA12, MBNL2, GTF2H2, ZNF747, TSLIG3B, EDEM3, ZNF182, UQCRHL, NAP1L1, UPF2, KLHL28, DHRSX, RGS1, CLASP2, FOXRED1, TOE1, SPTBN2, JAML, CENPO, MRPL9, MMP15, POLR2G, SP4, TEAD3, SOS1, CASP3, PIR, PBRM1, ZBTB7B, POFUT4, DMXL2, DNASE2, NAMPT, VRK1, TEF, NCOA5, RRAD, TUBA1B, C7orf25, CD300E, AAMDC, ERRFI1, MYBPH, BCKDK, IGF2BP3, SMG1, AMIGO2, XTBD1, DNAL1, LENG9, TNFSF15, PUM2, SNRNP40, CDC42BPA, CRTAM, CYB561D1, ZDHHC17, ANAPC7, RECQL4, PFDN6, HEG1, COXFA4, SLC25A43, EEIG2, OAZ2, PRMT9, TTC28, SIKE1, ZP3, TRAF3IP3, METTL15, CLDND1, ASPHD2, SUSD6, CHST2, DLC1, HADH, BCL2, TMEM53, SYT11, PIF1, PODXL, GOLGA7B, ATXN2L, EOGT, GTF2A1, PLAU, BTD, PAG1, ZBED5, NCAPD2, DLEC1, ZNF264, SCIMP, ARHGAP44, PGM1, POMZP3, SC5D, SPPL2A, ZSCAN2, RFLNB, TRMT9B, RNPS1, OVOL1, LRFN3, RETSAT, CEP170, CHAMP1, PTGDS, CRYZ, STYXL1, CRCT1, HES2, GPCPD1, ARPC1A
Column: 12035_2023_3339_MOESM1_ESM.doc-5-Gene_symbol
Caption: in months). We enrolled 29 participants with ALS and five healthy volunteers between September 20**1**  Supplementary file1 (DOC 1990 KB)

Genes (760): PDK2, PCDH1, RAP1GAP2, ZNF146, SLC2A4RG, LPCAT4, SLC10A7, CBR4, ZBED3, VPS37B, THUMPD2, ATP2C1, SLC6A16, ZNF569, TESC, ZNF26, SUCLG2, TTC32, FCGRT, MRPL28, LIPE, ZNF827, TTLL11, PTX3, SLC36A4, TBC1D17, GP1BA, AFAP1, SPIN4, PNRC2, METTL2B, DDX50, PLXNA2, PHETA2, E2F1, GSTT1, HAGHL, ATF7IP, LRRC56, ZNF497, DVL2, GALNT10, DRC8, SGSH, HERC4, UBL7, TFPT, RAB32, CSF1, ZNF230, ZNF101, SHOC2, ALG12, ARID1B, MARCKSL1, EXOSC5, TENT2, MRPS30, MSL3, LONRF1, GTPBP2, COL4A1, CAPN15, ATP6V1E2, TRABD2A, ZNF671, SFXN5, GRAP, FAM114A2, MCM5, CRY2, TCF19, FFAR4, ABHD3, PKD2L2, DORIP1, GPRC5B, PCSK5, TYW5, SPATA33, FOXN2, XYLT1, CNEP1R1, AAR2, DDO, SMN2, NPAS2, PPIP5K1, SUCNR1, SP140, ZNF597, ST6GALNAC2, ZBED8L, CORO7-PAM16, WDR75, MOSPD3, ADAM15, TMEM158, ZNF25, DYNC1LI1, USPL1, ARC, SLC25A4, PAQR3, COL1A1, NUDT8, GOLGA8B, BATF3, TSFM, DMWD, LTC4S, GPR132, ADAMTSL4, ZNF506, TMEM130, KHDC4, ZNF714, BRCA1, MTURN, NSMCE3, E2F6, VIRMA, FOXC1, BRWD3, RCE1, PIERCE1, XPR1, ZNF850, AK5, MRPL37, POLR3C, INPP5F, CEP97, EXOC5, GOLM2, MSANTD2, TNFRSF10A, ELOVL5, DNAJB9, ZNF555, KYNU, CAPN12, SDE2, PCNP, APC2, PTGDR2, KDM1B, MEX3C, RIOX2, C19orf73, PRSS21, ECSCR, SPATA1, CARD11, ELOVL3, DCAF4L1, NR2C1, ACAA2, ZNF35, CAB39L, WDR19, ZNF69, CCSER2, TAF1D, NIPA1, PMFBP1, QTMAN, ZNF75D, DNAAF11, HMBS, ZNF234, INTS2, VWA5A, STX18, EIF2A, ECSIT, ROGDI, RUSC2, BBLN, KRABD2, EEF1A1, INTS13, RBPMS2, KIAA1586, PPP1R12B, POLK, C12orf76, POR, PKD2, AK9, NBEAL1, NRCAM, GFRA2, TTLL3, B4GALT4, IKZF5, PFKM, ALOX5AP, MYRF, ATP8B1, CYP4V2, TAF2, NCDN, ARIH1, SEC63, GIN1, PTS, ANKS6, APH1B, TTBK2, CFAP184, TLR1, P2RY6, AP1AR, SOCS2, ABHD15, CCDC50, RWDD4, CASKIN2, BCL7C, C4orf33, TGFBR2, PCNX4, CD46, ACAT1, RAI1, FAM193B, FAM216A, CD164, KLHL7, ZNF83, U2AF1L4, DHRS12, SLC16A6, OLFML3, TMEM242, GEMIN7, HDAC11, TSEN15, MCUB, C10orf88, TRNT1, AIMP1, LIN54, IRAK3, DEMA1, COG7, RAP1GAP, MYO1D, ARL5B, MAK, SRD5A3, TTC9, DTX4, SLC41A1, DPEP2, FAM135A, RFC1, LMAN2L, CIRSR, FBXO8, APOBEC3C, ZNF174, TRAPPC14, ATL1, PHLDB3, CCNH, TIMCC, LNPEP, CPVL, TTC12, SCARF1, PPM1B, DYNLT3, LILRB1, NANP, PPT2, ZNF3, ZNG1A, HS6ST1, ACSL1, SMN1, ZNF251, CYP4F22, LYL1, ABCD4, CWC27, PIK3C2B, NIN, MKKS, SNAPC2, SCOC, KAT8, BHLHE40, COQ10B, HOXA5, CXCL8, MRTFB, CDPF1, INSIG2, MYL9, NLRP12, MRM1, AURKB, KATNA1, CDSN, PELO, GOLGA5, ZNF746, PIH1D2, HSPE1-MOB4, PCLAF, ANP32E, RNF217, TPST1, CDC14B, TDRD7, POC1B, ZNG1F, PPA1, MAD1L1, DYRK4, FANCL, BAG3, DCP1B, CHMP5, MMP8, ZSCAN21, TGDS, SMOX, PLEKHH1, C16orf46, GLMN, PPP1R16A, CTXND1, MRPL42, DHRS4, TLCD1, KRABD4, STARD10, ZNF561, SLC12A2, TSPAN31, KCTD18, FAM241B, TMEM231, NHLRC1, NCR3, PRAG1, GAB3, SRGAP3, ZNF160, SLC35G2, TRAPPC2, PLK2, SLC41A3, CLCN3, CCPG1, CMTM7, DBF4, SLC39A3, AHRR, TMEM229B, OSBPL8, CRYZL1, KIF3A, RUSC1, NOLC1, POFUT2, OSBP2, POLM, MRPL48, INO80C, TCP11L1, GGA2, PCYOX1L, CUL1, CDC6, PHF10, GCC2, PRKCZ, CTRL, CCDC167, VAV3, GLI1, NEFH, CELSR1, RBFOX2, FCGR2B, SNTB1, BORA, OAS1, NFIX, SF3A2, NCAPG, KIN, IGHMBP2, CIMIP2B, CSE1L, CSF1R, FANCE, FAM24B, ZNF805, SEC61G, LAMTOR3, SPIRE1, NLRX1, DNAJC15, TMA16, PTER, CDK1, CEP19, ZNG1B, SLC30A6, PCDH12, CTNNAL1, PARD6B, ZFP1, UGGT2, IFT43, ZNF219, FBXO44, DTWD1, TMEM163, PLCL1, ABCB9, PIGN, CCDC86, LMLN, TSPAN5, CSGALNACT1, CAMK2B, ARHGEF1, VNN1, GNPDA2, TEX14, DTYMK, ADSS2, ZNF668, UNG, ERBB2, KCTD3, ATP8B2, ANTKMT, GNA13, YOD1, MACROD1, RRM2B, SNRNP25, HSD17B8, ITGAX, HDAC9, COL17A1, RANBP2, LIN37, REXO1, LSM8, MTRF1L, THNSL2, CDH1, RAB8B, PURA, LMNTD2, SLC35E4, MT1X, POLR1F, ABCD1, UMAD1, MZT1, USP15, GPATCH2, HMOX1, IGF2R, TYW2, GAB1, NUP153, PHC3, DOCK11, ATP9A, SLC5A6, ACSM5, CXXC1, TASOR, ABHD2, DHRS9, CHST7, BCL7A, KICS2, USP1, TRIM33, ZDHHC1, PIM1, ZNF574, ZNF579, CENPC, FOLR2, PKIB, CHI3L2, TREX1, FLNB, UBE2C, C8orf33, INO80, SYNGR1, GFUS, MOB1A, ZNF44, WDR12, CD9, SPG11, IFI27, PCSK7, LIN7B, ALAD, HIBCH, MMP19, ZNF75A, ZNHIT2, HLA-DRB1, NUS1, ZNF211, C12orf43, BLM, SMIM13, MYH11, FBXL16, CHUK, DCAF4, PRPF40B, ARMCX1, CDK17, BDH2, SPHK2, C18orf21, EMSY, BCL2L11, CCNA2, OAZ3, TIFA, BTN2A1, CLVS1, LILRB4, TBC1D7, PTPRJ, RPS6KA5, EXOC8, RAB30, ACOT4, IER3IP1, PCGF3, PIGB, GREB1, ZMYND15, RAD18, AHCTF1, BAG2, LIMS2, C19orf38, LZTFL1, PIBF1, CBY1, ZUP1, ARL6IP6, C5AR2, ARCN1, DCUN1D4, DCUN1D2, CHEK1, MMP14, ANKS1B, QPRT, PRELID2, ACTA2, KIF21A, LMAN1, TMEM45A, LRCH1, PRADC1, WASF1, PRKCA, ZNF200, SBSN, MPP3, SLC45A3, NAALADL1, ACSL3, TAF9B, ENC1, ZNF341, STON1, HYCC2, EEF1E1, APOL4, ADNP2, TRIM47, MYO6, TMEM267, TRAPPC2L, ZDHHC20, EXOSC8, SGO2, ZNF227, STX5, SNAPC1, HDHD3, CDKN2A, TFPI, RFX7, NCR3LG1, ABRAXAS2, ACAD11, BRMS1L, ANGPT2, RSPH3, BCAS2, TIPIN, ADAM8, OBI1, TMEM222, DXO, VPS50, PSMG4, ADRA2B, AURKC, NOL8, PCMTD2, SOCS7, TBC1D23, NUP155, SCYL2, PTGR2, CD36, ECD, TRRAP, ZG16B, DUSP2, KPTN, AMN1, SS18L1, SLC35B3, LAMA2, HYPK, BTG3, NAPEPLD, ZCCHC4, RIMOC1, IFRD1, TPMT, CCDC191, SLC39A14, LPCAT2, MFSD8, NINJ2, ADORA2B, SEMA6A, PWP2, H4C3, HSDL1, RPL22L1, COG6, EEA1, GPALPP1, IKBIP, ITGA2, MFAP3, ATP1B2, TRAF4, SYT17, TMEM106B, LTB4R2, CWC22, AP5S1, LST1, TTPAL, G0S2, MRPL36, ANKRD36B, DDIAS, DOHH, TRUB1, IER3, MTHFD1, PIGZ, SMC5, PIGH, GOLGA8A, TAMM41, BBS1, ZNF420, HSPBP1, RAB6C, LPAR6, SNRPA1, TANK, SAMD13, ZNF543, GPR137, SCRN3, WDR11, TMED7, SNRNP48, VMAC, BET1, AQP9, CHM, ZNF718, MTRES1, ALDH1A1, TMEM150A, TRIM66, PTPN7, GOLT1B, ADGRE3, PXYLP1, SEMA4F, ABHD11, DENND6A, CACNA1A, EID2, SCFD1, POGLUT1, TMEM238, FBXL12, BLNK, ARHGAP23, PLEKHG7, ZSWIM1, NAF1, SLC35E2B, N4BP2, TUBGCP5, CP, ZNF688, CALD1, RNF6, ZNF107, RABGAP1L, CD163, HOOK2, BANF1, ADK, HSPA13, SLC2A13, CEP76, C2CD5, ARSK, LPAR5, RIOK2, MAFB, PALD1, ADAT2, STYX, SGF29, UFM1, RHEBL1, COPS2, PTPN12, PPP1R13B, KIF20B, GORAB
Column: 12035_2023_3339_MOESM1_ESM.doc-5-Gene_symbol_1
Caption: in months). We enrolled 29 participants with ALS and five healthy volunteers between September 20**1**  Supplementary file1 (DOC 1990 KB)

Genes (761): GEN1, SEC14L2, CALHM2, CD93, LSM6, FAM78A, NLRP3, AP4S1, IGFBP6, ICAM4, STARD13, KIF21B, OSGEPL1, CD2AP, SLC25A1, KCNA3, NQO2, SIT1, ATAD5, HSPG2, ACTC1, ANXA2, GPATCH1, TNKS2, TMC8, CCDC85B, DNAI7, TMEM209, RPAP2, ZNF134, MAP3K8, BRI3BP, PLEKHG4, FXYD2, BRAF, SP2, CMPK2, ZNF91, TNFSF14, PTPDC1, SH2D3C, C4orf46, SLC12A8, C1S, ZNF680, EMB, SLC15A2, CXCL1, ZNF624, MROH6, IFT140, VWF, SEMA7A, F13A1, ATP2A1, RABGGTB, EFEMP2, MNAT1, CST7, ASTE1, PLAGL1, DUSP12, TMEM44, POLR1B, AKAP19, ZNF33A, SIGLEC14, OLR1, CMKLR1, NTAQ1, BBS10, TRIM32, MFGE8, SERPINB13, ARL4D, SPRR3, IL17RC, S100B, APBB3, ST6GALNAC3, TMEM121, LAMB3, APOC2, SORL1, TAF1, RGS18, KCNMA1, LY86, A2ML1, ANK2, TRIQK, LMTK1, RTN4RL2, PRSS36, FPR1, EXD3, BBS12, HIBADH, PARP11, CDKN2D, CWF19L2, GCLC, PALLD, RPS6KC1, ZNF585A, FCMR, ACSL4, RNASE1, ZNF366, CXCL3, ACADSB, ULK2, MACC1, LANCL1, SH3YL1, PRKCH, ZNF772, QTRT1, PIAS1, TMEM161B, KRT17, GPRC5A, SCRN1, ALG10B, NFATC2, FA2H, IL1RN, NAP1L5, ZNF761, ZMAT1, DECR2, GIMAP2, TC2N, RNASE4, SPSB2, SLC38A1, SCAI, CYP27A1, ZNF721, PTPN4, NRN1, IFT74, TACSTD2, CDH3, PDIA5, CD200R1, PPARG, ENAH, CEP135, ANKRD16, PLA2G4B, LY6G5C, WTIP, INPP5B, ZNF532, KIZ, CSPG5, GNG7, DCTN6, TANC2, RIPOR2, CDAN1, MAML3, ANKRD42, SHOC1, RALGPS2, GPC1, BMP8A, AMT, IGSF8, ABHD1, C1orf162, GIMAP6, NPIPB4, FCGBP, OSM, IDNK, TMEM255B, AQP3, ATOSA, NHLRC2, THBD, GJA1, FXYD6-FXYD2, PRR29, AMMECR1L, ANXA2R, LGALS9C, IL10, ACSF2, PIK3R6, TRMT13, NOA1, P3H3, MLXIPL, CTSV, RAI14, NDUFB6, GIMAP8, ACAD10, ZNF644, RASA4, CD101, ATF7IP2, LTBP3, CADPS2, RND3, GALNT12, MPEG1, SLC2A9, C1QC, HDIP1, AK4, ITPKC, PTAR1, NPIPA7, CACNA2D4, LMBR1, ZNF28, ZNF674, ZNF566, FCER2, TLR4, UNC5B, MAP3K15, MARCO, CALML5, ZSCAN9, USP27X, HPRT1, ADM, SCARB1, PID1, LBH, MAP3K14, ITIH4, CCDC88C, NRL, ZNF564, NAPB, GALNT18, FBXO10, ZNF567, REEP1, CD80, NOD2, CPTP, ID1, C11orf96, CFL2, CD160, IRAK2, CHCHD6, FOSB, ZNF789, GBP1, CCDC112, SPRR2D, NCKAP5, SERINC4, TMCO6, PPAT, TMEM178A, ZFHX2, ELOVL6, INPP5E, OTUB2, ZWINT, GRIK1, DHCR7, CYP27B1, RASSF7, SOCS1, TMIGD3, ABCD3, SPINK6, CARMIL1, WWC2, KRT5, ANKDD1A, FRY, POLR2J2, ZNF462, STK36, THEM6, RIPK3, PIGR, ABLIM1, RBM7, STK32C, EFNA3, NAAA, HOXB6, ZSCAN32, NDN, TUBGCP6, MRC2, CHML, TMEM184C, FAM43A, COL6A2, S100P, ZNF708, HOXB5, PRR12, LETMD1, LARGE1, RDH13, DNAAF2, ZMYM1, ICAM2, ZNF322, ERCC6L2, CATSPERQ, TASP1, IL1R2, TM4SF19, WDR62, PDLIM4, LYSMD3, KHDRBS3, IPPK, CSKMT, TARBP1, LSM14A, SAMD1, GTPBP6, SAMSN1, EEIG1, IFT57, MCOLN2, GJB6, DCUN1D3, CD1C, ZNF780A, GSTT2, ANKRD29, PCOLCE2, ZNF224, CCL18, CLEC1B, SCAF4, ARHGEF9, TSHZ3, SNAI1, AMDHD1, ZBTB33, NAPRT, CENPV, FBXL6, CES1, STK17B, ZNF71, MORC4, CLEC1A, SGCB, CD209, ZBTB20, GPR143, KPRP, PHYHD1, CXCL5, BAIAP2L1, CTSZ, YAE1, ENDOV, EAF1, ICA1L, ZBTB47, MRGPRF, EZH2, PPBP, ZXDB, RNF4, NCKAP1, DNM1, IDE, TAF13, LY6D, PAX8, PPM1K, MGAT3, BOP1, ZFP62, OBSL1, ZNF136, EPHX3, LGALS2, KLRG1, CRLF1, JAK3, DNAJC5B, REPS2, EHBP1, GMEB1, PIGU, PEX14, MLLT11, CCL23, RASA4B, IL1RAP, ARMC9, IL24, NEK1, AHCYL2, RSKR, ZNF436, HAUS5, DGAT2, WDFY2, CSRP2, PLSCR1, UPK3BL1, CFAP44, ASMTL, PKLR, LDLRAD2, CPAP, SURF2, VLDLR, SPTBN4, CLDN22, CYB5R2, RALGDS, CCDC78, CHRD, USP54, LIAS, ENPP2, ARMH1, TGFBR3, ZNF654, CCDC171, NFE2L3, TM4SF1, HENMT1, C21orf58, HS3ST2, S100A13, SPACA3, TMEM68, IFT52, CCL5, CATSPERH, CDADC1, BEX5, SEMA4B, APOL3, TBC1D10C, PPP2R2B, ZNF573, CASP14, USP37, UST, GTF3C4, RAB33B, HELZ, CCL2, SLC35F3, ZNF195, CENPP, IGFN1, ST18, GRK5, PPP1R3F, TOP2A, PEX11G, GRIN2D, SLC20A2, GDF11, ZSCAN25, MDK, CCDC106, SLC2A5, KLHDC1, TMTC1, NMRAL1, GGTLC2, RITA1, SLC29A2, ALG3, NECTIN3, CALHM6, CAVIN4, CRACR2B, MTRF1, PIGV, DHRS11, TSPAN15, FSAF1, ATAD1, PEX6, CTH, PITX1, SIRAL2, PRSS53, PTGIR, TSPAN32, PPM1N, KLF7, ACOT7, ITPR3, DOLK, HBB, IGSF21, IFT22, ZNF469, PUS3, IGFBP2, CXCL2, PSTPIP1, LAPTM4B, PROCR, YJU2, FYN, SMARCAL1, AFG2B, OPRL1, GLCE, ARL4C, ARK2N, DPY19L3, TMEM183A, F8, ABHD14A, MRPL50, CERCAM, DCLK2, RAD50, MLKL, FAM47E-STBD1, GNB1L, HTRA3, PRUNE2, STXBP2, ARSD, TCAF1, PPP1R1A, ABCB8, MAST4, STXBP1, RNF144B, GGT1, FERMT2, CDT1, INKA2, BTBD2, BST1, CACNB3, SCG5, PXMP2, GMNN, DCAKD, NUDT12, CEACAM5, HBA1, ACACB, CCL13, ZFX, TOR2A, RINT1, GADD45B, MYOZ1, DDX60, CCNI2, FHL1, TMPRSS5, SERPINI1, CCN2, CDR2, MAGI3, C9orf85, HMGN5, ZNF317, SESN3, DTNB, METRN, ZNF17, BICDL1, GPR84, EXD2, APOD, NCAPH, CD28, IGF1, ASB2, DCSTAMP, ZNF470, PAXBP1, ARHGAP6, BAALC, DDAH1, MMP12, KLHL35, TTI2, FIGNL1, TMEM255A, CSF2RA, DNASE2B, PADI2, TDRD9, CD40, S1PR1, SASS6, BCAR1, PRKAA1, ANKRD6, TUBGCP4, NOTCH3, PAQR5, SPATS2, FERMT1, GTF2A2, ARFGEF1, CD52, TCEA2, DLX3, ABAT, FNBP1L, SHOX2, PHLPP2, FLG2, ITGBL1, CPNE5, TMEFF1, GCDH, HMGB3, TK1, MS4A6A, RAD54B, BCS1L, SEMA4C, PER2, RPGR, SEPTIN4, MGA, GCH1, GIMAP7, ADORA3, PKP1, GK, GSTCD, POFUT3, ENPP4, APOE, PHLDA1, FTSJ1, RNFT1, FAM227B, PROC, LILRA2, EXOSC1, MAN1C1, ANOS1, EPHB4, GRN, WDR76, GPC3, IFFO2, PRR5L, DYNC2LI1, CXCL14, TSPAN9, CCNF, IL32, FABP4, VPS13B, HERC6, LEPR, AKT1S1, CHTF18, JAKMIP2, USF3, G6PD, FEM1C, ZDBF2, ZBTB6, ZNF550, DNM3, IGIP, CCL7, DCPH1, RFX2, TMEM52B, STING1, HDX, NMRK2, LTV1, C1RL, HIVEP2, PTCRA, TTC16, CLIC6, FCGR3B, SMAD3, RHCG, HLA-DOA, STON2, ABCB5, SNCA, PDXP, SLC35D4, GEMIN5, NPIPB5, PRAM1, ADAT1, NR2C2AP, IMMP1L, RHBDL1, DENND6B, SAP25, FRMD3, ISOC2, GPR82, ARL13B, COBL, STAC2, CSF3R, ALG10, RHOF, LIAT1, STC2, GAS6, PEG3, RHOBTB3, KYAT1, SKP2, SCN1B, GLCCI1, AP5M1, BSG, SERPINE2, ETNK2, TAF1A, ZNF717, SFXN2, ADAMTS14, ARHGEF16, NMB, SEMA3A, ARHGEF5, KIFC1, RAMP1, RNF122, PI3, ATR, ZNF232, PRRT3, TTC21B, NPIPB3, SPOCD1, COX5B, TTC39B, HRH2, SLC40A1, HDAC10, GPBAR1, ALDH1A2, MVB12B, DDIT4L, IL3RA
Column: 12035_2023_3339_MOESM1_ESM.doc-5-Gene_symbol_2
Caption: in months). We enrolled 29 participants with ALS and five healthy volunteers between September 20**1**  Supplementary file1 (DOC 1990 KB)

Paper: PMC10293423 (part 1 of 2)
